Paper: PMC8059806 (part 24 of 52)
Gene lists read by software from the paper's tables and supplementary files (Rummagene). Names were converted to human gene symbols, whatever the organism studied; row order is not kept.

Column: pone.0249406.s001.xlsx-2285m-Unnamed_2
Genes (2186): AACS, AARD, ABCD3, ABHD12, ABHD17B, ABHD2, ABI3BP, ABITRAM, ABLIM3, ABR, ABRA, ABRAXAS1, ABT1, ACAA2, ACAD8, ACADM, ACAT2, ACBD3, ACER3, ACOT11, ACSL1, ACSM1, ACSM2A, ACSS3, ACTG1, ACTL6A, ACTR10, ACTR1A, ACTR2, ACTRT3, ACVR1, ACVR2A, ADAM23, ADAT1, ADCY6, ADGRF5, ADIPOQ, ADORA3, ADRA1A, ADRB3, ADRM1, AEBP2, AFAP1L2, AFF1, AFF4, AFG1L, AGFG2, AGGF1, AGPAT5, AHCTF1, AHCYL1, AHCYL2, AIFM1, AK3, AK5, AKAP10, AKAP7, AKIRIN1, AKIRIN2, AKR1C4, AKR7A2, ALAS2, ALDH18A1, ALDH1L2, ALDH3A2, ALDH7A1, ALG10, ALG6, ALKBH8, ALOX12, ALOX5, ALOX5AP, ALPK1, AMACR, AMT, ANG, ANGEL2, ANGPT2, ANGPTL7, ANK3, ANKH, ANKIB1, ANKMY2, ANKRD1, ANKRD10, ANKRD13C, ANKRD22, ANKRD27, ANKRD39, ANKRD40, ANKRD46, ANKRD6, ANLN, ANO10, ANTXR2, ANXA3, ANXA4, AP1S1, AP1S3, AP3B1, AP3M1, APBB1IP, APBB2, APC, APLNR, APOL1, APOLD1, APP, APPL2, APRT, APTX, AQP1, AQP3, AQP4, AQP8, ARAP2, ARF1, ARFGAP3, ARHGAP12, ARHGAP18, ARHGAP36, ARHGEF28, ARHGEF3, ARL4D, ARL6, ARL6IP5, ARMC1, ARMC3, ARMC8, ARMCX1, ARMCX3, ARMCX6, ARPC5, ARPP21, ARRDC2, ARRDC3, ASAP1, ASB15, ASB3, ASB5, ASCC1, ASGR2, ASPA, ASPHD2, ASPN, ATF1, ATF3, ATG14, ATG2B, ATG4C, ATL1, ATOH1, ATP13A5, ATP1A2, ATP1B4, ATP5PB, ATP6V0A1, ATP6V0E2, ATP6V1A, ATP6V1B1, ATP6V1D, ATP6V1G1, ATP6V1G2, ATR, ATXN2, ATXN7L3B, AVEN, AVIL, AVPR1A, AXIN2, B2M, B3GNT2, B4GALT1, B4GALT4, BAALC, BAG2, BAG3, BAG5, BANK1, BAX, BAZ2A, BBOX1, BCAN, BCAT1, BCDIN3D, BCL2L1, BCLAF1, BEND3, BET1L, BEX3, BEX5, BHLHE40, BIN2, BLOC1S4, BLOC1S5, BLOC1S6, BMP2K, BMP7, BMPER, BNIP2, BNIP3, BNIP3L, BNIPL, BOD1L1, BOLL, BORCS8, BPI, BRK1, BRMS1L, BRWD1, BTBD8, BTC, BTF3L4, BTG1, BTG3, BUB1, BUD23, C1QTNF3, C1QTNF6, C1QTNF7, C1R, C5orf63, CA1, CA13, CA3, CA5B, CA6, CA8, CAB39, CABS1, CACNA1S, CALCOCO2, CALCR, CALCRL, CALR, CAMK1, CAMK2N1, CAMSAP1, CAMTA1, CAND1, CANX, CAPN3, CAPN8, CAPRIN1, CAPSL, CAPZA1, CAPZA2, CARMIL1, CARTPT, CASC3, CASKIN2, CASP3, CASP6, CAST, CAVIN1, CAVIN2, CBFB, CBLN1, CBLN2, CBLN3, CBLN4, CBR4, CCDC126, CCDC127, CCDC14, CCDC3, CCDC43, CCDC69, CCDC73, CCDC88C, CCDC91, CCKAR, CCL11, CCL14, CCL16, CCL22, CCN2, CCNB1IP1, CCNC, CCND3, CCNG1, CCNL2, CCNT1, CCNT2, CCR1, CCR4, CCSER1, CCT4, CD109, CD14, CD1A, CD1E, CD200R1, CD247, CD300LG, CD36, CD37, CD38, CD44, CD46, CD47, CD53, CD69, CD8A, CD9, CDC16, CDC25B, CDC27, CDC40, CDC42BPG, CDC42SE2, CDC5L, CDC6, CDCA7, CDH11, CDH2, CDH3, CDK5RAP1, CDKAL1, CDKL2, CDKN1A, CDKN1B, CDKN2AIP, CDKN2D, CDKN3, CDNF, CDV3, CELF1, CELF3, CEMIP2, CENPI, CENPL, CENPQ, CEP192, CEP20, CEP70, CEP72, CEP85, CERS2, CERS3, CERS5, CETN2, CFAP91, CFAP97, CGA, CGGBP1, CGREF1, CHAD, CHCHD1, CHCHD3, CHD1, CHD2, CHEK1, CHIC2, CHKB, CHMP2A, CHMP2B, CHMP3, CHMP4C, CHN1, CHORDC1, CHRAC1, CHRNA1, CHRNB1, CHST14, CHST2, CHST7, CHUK, CHURC1, CIAO1, CIAO2A, CIAO2B, CIBAR1, CILK1, CIPC, CISD1, CITED2, CLCN4, CLDN11, CLDN12, CLDN16, CLEC2L, CLHC1, CLIP1, CLMP, CMC1, CMC2, CMTM5, CNBP, CNGA3, CNIH1, CNKSR2, CNKSR3, CNN3, CNNM2, CNOT1, CNOT2, CNOT6, CNOT7, CNOT8, CNTLN, CNTRL, COIL, COL11A1, COL6A6, COL8A1, COL9A3, COLGALT1, COLQ, COMMD10, COMMD8, COPA, COPS2, COPS3, COPS4, COPS8, COPZ1, COQ10B, COQ2, COQ4, COQ8A, CORO2A, CORO7, COX10, CPEB3, CPEB4, CPLANE1, CPNE8, CPQ, CPSF2, CR2, CREBL2, CREBRF, CREG1, CRIPT, CRISPLD1, CRK, CRP, CRY2, CRYAB, CSDE1, CSE1L, CSK, CSMD3, CSNK1A1, CSNK1D, CSNK1G3, CSRP3, CSTF2, CT47B1, CT55, CTBP2, CTCF, CTDSP2, CTDSPL, CTDSPL2, CTNS, CTSH, CTSK, CTTN, CWC25, CXADR, CXCL12, CXCL13, CXCL14, CXCL17, CXCL2, CXCL3, CXCR2, CXCR4, CYB5B, CYBB, CYLD, CYP19A1, CYP26A1, CYP2B6, CYP2U1, CYP4V2, CYP51A1, DAB2, DAD1, DAP, DAPP1, DAZAP2, DBF4, DBNDD2, DBNL, DCAF12, DCAF17, DCAF4, DCLK1, DCN, DCP1A, DCPS, DCTD, DCUN1D5, DDAH1, DDI1, DDO, DDX20, DDX21, DDX24, DDX3X, DDX3Y, DDX52, DDX55, DDX6, DECR1, DECR2, DEK, DENND10, DENND1A, DENND2C, DENND4C, DEPDC7, DET1, DFFB, DGAT2L6, DGKE, DHFR, DHRS12, DHX15, DHX40, DHX8, DIABLO, DIP2B, DIRAS2, DIRAS3, DIS3, DIS3L, DKK3, DLG3, DLX1, DLX5, DMAC2L, DMD, DMTF1, DNAAF10, DNAH1, DNAH11, DNAH5, DNAJC18, DNAJC2, DNAJC27, DNMBP, DNTT, DOCK8, DOCK9, DOK2, DPAGT1, DPH3, DPH6, DPP6, DPYD, DPYS, DR1, DSC1, DSCC1, DSG1, DSG3, DSN1, DSTYK, DTNA, DTX1, DUOXA1, DUS4L, DUSP1, DUSP18, DUSP19, DUSP3, DYNC1I1, DYNC1LI1, DYNLT3, DYRK3, E2F6, EAF2, EAPP, EBAG9, ECE1, EDEM1, EDEM2, EDN1, EDNRA, EED, EEF1E1, EFCAB7, EFEMP1, EFHC1, EFHD1, EGLN3, EHD2, EI24, EID2, EIF2AK1, EIF2AK3, EIF4A2, EIF4E, EIF4G2, EIF5, ELAC2, ELAVL1, ELF1, ELF4, ELK3, ELMO1, ELMO2, ELMOD2, ELOVL4, ELP3, EMC2, EMCN, EME1, EML3, EMX1, ENC1, ENDOD1, ENDOU, ENOPH1, ENPP2, ENPP4, ENTPD5, EOGT, EPAS1, EPB41L2, EPB41L3, EPC2, EPHB1, EPHX4, EPS15, ERAP2, ERBB3, ERCC3, ERCC6L2, ERG, ERGIC1, ERLIN2, ERRFI1, ESRP1, ETF1, ETFRF1, ETNPPL, ETV1, ETV5, EXOC3L4, EXOC5, EXOC6, EXOSC10, EXTL2, EZH1, F13A1, F13B, F2R, FAABTP, FABP3, FAHD2A, FAM114A1, FAM117A, FAM117B, FAM124B, FAM135B, FAM13A, FAM161B, FAM162B, FAM168B, FAM177A1, FAM216B, FAM3C, FAM53C, FAM91A1, FAR1, FAR2, FARP1, FAS, FASLG, FBH1, FBXL14, FBXL17, FBXL20, FBXL3, FBXO36, FBXO38, FBXO4, FCGR3A, FCHO2, FECH, FEM1B, FEM1C, FEN1, FERMT2, FGD4, FGF2, FGF7, FGFR2, FGL2, FHAD1, FHIP2A, FITM2, FKBP5, FLNB, FLRT3, FMO2, FMO5, FMOD, FMR1, FN3KRP, FNBP1L, FNTB, FOLH1, FOS, FOXP1, FRK, FRMD6, FRRS1, FRZB, FSHB, FSTL1, FTO, FTSJ1, FUBP3, FUNDC1, FUT1, FUT4, FXN, FXYD6, FZD1, FZD3, G0S2, G3BP2, G6PC1, GAB3, GABARAPL2, GABRA5, GABRB3, GAD1, GALNT16, GALNT3, GAN, GAPT, GAS2, GASK1B, GATA3, GBA3, GCA, GCK, GCN1, GCNT2, GDAP1, GEM, GEMIN5, GFPT2, GFRA3, GFUS, GGCX, GHITM, GHRHR, GIMAP5, GIMAP7, GINS4, GIPC1, GJA1, GJB2, GJB3, GJB6, GJC3, GLCE, GLDC, GLO1, GLTP, GLUD1, GLYR1, GMCL1, GMFB, GMNN, GNAI1, GNAL, GNB1, GNG2, GNG4, GNPTAB, GNS, GOLGA4, GOLGA7, GOLM2, GOLPH3, GOLT1B, GORAB, GORASP2, GPA33, GPAM, GPATCH1, GPATCH2, GPBP1, GPC4, GPD2, GPM6B, GPN1, GPR17, GPR173, GPR176, GPR52, GPR85, GPX7, GRB10, GRB14, GRIA2, GRIPAP1, GRK7, GRM7, GRPEL2, GRSF1, GSDMA, GSDMC, GSDME, GSKIP, GTF2F2, GTF2H1, GTF3C6, GUCY1B1, GUCY2F, GUSB, GYPA, GYPB, H1-3, H2AC25, H2AZ1, H2BC21, H3-3A, H3-5, HACD3, HAND2, HAO1, HAUS2, HCFC2, HDAC1, HDC, HDDC2, HEATR1, HEATR3, HEBP1, HEMK1, HEMK2, HEPACAM, HEPACAM2, HEPH, HERC6, HES2, HES5, HES6, HEY2, HHIP, HIBCH, HIF3A, HIGD2A, HILPDA, HINFP, HIPK1, HLCS, HMG20A, HMGB1, HMGCR, HMGN1, HMGXB4, HNF4G, HNRNPDL, HNRNPH2, HNRNPK, HNRNPLL, HNRNPU, HNRNPUL1, HOMER1, HOOK3, HORMAD1, HOXA10, HOXA4, HOXC4, HOXD10, HP1BP3, HPCAL1, HPCAL4, HS3ST1, HSD17B11, HSD17B7, HSDL1, HSDL2, HSF2BP, HSPA4, HSPB8, HSPD1, HSPH1, HTR2A, IBA57, ICAM5, IDH3A, IER3IP1, IFNAR1, IFT22, IGF1, IGF2, IGF2BP3, IGFBP4, IGFBPL1, IKZF2, IKZF5, IL1B, IL1RN, IL6R, ILF2, IMMT, IMPACT, ING2, INPP1, INPP5D, INTS3, INTS4, INTS7, IPO11, IQGAP1, IRAK2, IRF1, IRF8, IRX5, ISG20, ISLR, IST1, ITCH, ITFG1, ITFG2, ITGA5, ITGB1, ITGB3BP, ITK, ITPRID2, IVD, IYD, JAG1, JAKMIP2, JAM3, JCAD, JCHAIN, JKAMP, JMJD1C, KANK4, KARS1, KCNA2, KCNA4, KCNC4, KCNE4, KCNIP2, KCNJ15, KCNJ2, KCNK1, KCNK2, KCNMB4, KCTD1, KCTD17, KCTD19, KCTD20, KCTD7, KCTD9, KDM1B, KDM3A, KDR, KERA, KHDC4, KHNYN, KIAA1143, KIF18A, KIF21A, KLF10, KLF11, KLHDC1, KLHL18, KLHL2, KLHL20, KLHL29, KLHL33, KLHL5, KLHL8, KLK10, KMT2E, KNG1, KRAS, KRIT1, KRR1, KRT26, KRT79, L2HGDH, L3MBTL3, LAMA3, LAMP2, LAMP3, LANCL1, LAPTM4A, LAPTM5, LATS1, LBH, LBP, LCORL, LDAF1, LEAP2, LECT2, LEP, LEPROT, LGI2, LHFPL2, LHX5, LHX8, LHX9, LIMA1, LIMCH1, LIMS2, LIN7C, LIPT1, LIX1, LLGL1, LMBRD1, LMNTD2, LMO2, LMO3, LMO4, LMO7, LNX1, LNX2, LONRF1, LOXL2, LPAR3, LPL, LRATD2, LRIG2, LRIG3, LRP12, LRP2BP, LRP8, LRR1, LRRC10, LRRC2, LRRC20, LRRC3, LRRC63, LRRC71, LRRC8D, LSM12, LSM3, LSM4, LTBP3, LY75, LYG2, LYPD1, LYRM4, LYSMD3, M6PR, MAB21L1, MACROH2A2, MAEL, MAGEB16, MAGEE2, MAGEF1, MAGI3, MAK, MAL2, MAOB, MAP1LC3B, MAP2K1, MAP2K4, MAP3K13, MAP3K7, MAP3K8, MAPK14, MAPK8, MAPKAPK3, MARCHF8, MARK1, MARS2, MASP2, MAT1A, MATR3, MBLAC2, MBNL2, MBOAT1, MC2R, MC4R, MCHR1, MCL1, MCM2, MCRIP2, MCUB, MDFIC, MDM2, MDP1, MED17, MED19, MED26, MEGF10, MEIS1, MEOX2, MET, METAP1, METTL15, METTL21A, MFAP1, MFAP3, MFSD1, MFSD8, MGAT4B, MIA3, MICALL1, MICU2, MID1, MIER1, MIGA2, MINDY3, MIPOL1, MKNK1, MKRN1, MLLT11, MME, MMP1, MMP13, MMP15, MMP16, MMP2, MOB3A, MOB4, MOCS2, MON1B, MPC1, MPC2, MPP1, MPP7, MPV17L, MPZL3, MRAP, MRAP2, MRO, MRPL20, MRPL34, MRPL53, MRPS18B, MS4A8, MSANTD4, MSMO1, MSN, MSR1, MSTN, MT1E, MTARC1, MTCH2, MTERF2, MTF1, MTFMT, MTG1, MTHFD2, MTHFD2L, MTHFS, MTIF3, MTMR10, MTMR4, MTMR6, MTSS1, MUC15, MXD1, MXI1, MYB, MYBL2, MYBPC1, MYD88, MYLIP, MYO10, MYOZ2, MYOZ3, N4BP2L1, NAA15, NAA50, NABP1, NADK, NANP, NAP1L4, NAP1L5, NAPB, NAPG, NARS1, NAT14, NCAM2, NCBP1, NCEH1, NCK2, NCKAP1, NCKAP1L, NCOA4, NCOA5, NCOA7, NDEL1, NDFIP1, NDFIP2, NDP, NDRG1, NDRG3, NDUFAB1, NDUFB2, NDUFC1, NDUFV3, NEDD4L, NEDD9, NEK1, NETO1, NEURL2, NEUROD1, NEUROD6, NFE2, NFE2L1, NFE2L2, NFIC, NFKB1, NFKBIZ, NFS1, NGLY1, NID2, NIF3L1, NIPSNAP2, NIPSNAP3A, NKAPL, NKX2-1, NLGN2, NLK, NLRP5, NLRX1, NME3, NME7, NMT2, NOAZFP, NOL10, NOL4, NONO, NOP10, NOP58, NOXA1, NPC2, NPHP1, NPL, NPY1R, NR1H4, NR2C2AP, NR2F2, NR4A2, NRBF2, NRIP3, NRSN2, NSD3, NSF, NSFL1C, NSG2, NSL1, NSMCE2, NSMCE3, NSUN3, NSUN4, NSUN6, NT5C2, NUBP1, NUDCD1, NUDT12, NUDT15, NUDT16, NUDT16L1, NUDT3, NUDT4, NUDT5, NUDT7, NUDT9, NUF2, NUMBL, NUP43, NUSAP1, NXPE4, OAZ2, OBI1, OCRL, OGA, OGDH, OLFM1, OLFML1, OLFML3, OLR1, ORAI3, ORC2, ORC5, OS9, OSBPL11, OSBPL1A, OSBPL2, OSTM1, OTUB2, OTUD4, OXCT1, OXLD1, OXR1, OXTR, P2RY13, P4HB, PAAF1, PACSIN1, PAFAH2, PAIP2, PALM2AKAP2, PALMD, PAM, PAN2, PANK3, PAPSS1, PAQR8, PARD6G, PARK7, PARN, PARP12, PARP16, PAX5, PAXBP1, PBRM1, PCDH18, PCDHA13, PCF11, PCGF5, PCLAF, PCM1, PCMTD1, PCNA, PCNP, PCNX2, PCOLCE2, PCTP, PDCL3, PDE1A, PDE1B, PDE4B, PDE6A, PDE6C, PDF, PDGFB, PDGFD, PDGFRA, PDGFRL, PDHB, PDHX, PDIA4, PDK1, PDK4, PDLIM1, PDLIM3, PDZD11, PDZD8, PDZD9, PEF1, PERP, PEX1, PEX11A, PEX12, PEX26, PFKFB2, PFKFB3, PFKM, PFN2, PGAM1, PGAP4, PGM2L1, PGPEP1, PHACTR4, PHETA2, PHF12, PHF13, PHF19, PHF2, PHF20, PHF20L1, PHF3, PHKG1, PHLDA1, PHTF1, PI4K2B, PID1, PIGM, PIGR, PIGT, PIGY, PIK3IP1, PIK3R4, PINK1, PIP5K1C, PIPOX, PKD2, PKIA, PLA2G12A, PLB1, PLCL2, PLCXD3, PLD5, PLEKHB2, PLEKHF2, PLEKHG6, PLEKHM1, PLIN5, PLK4, PLP1, PLPBP, PLPP2, PLPP7, PLRG1, PLS3, PLSCR4, PLXDC1, PLXDC2, PNCK, PNKD, PNMA2, PNPLA1, PNRC2, POC1B, POGK, POLDIP3, POLG, POLL, POLR1D, POLR1E, POMK, POU2AF1, PPA1, PPARG, PPCS, PPHLN1, PPIC, PPIE, PPIL1, PPIL3, PPIL4, PPIP5K1, PPIP5K2, PPM1B, PPM1M, PPP1CB, PPP1R14C, PPP1R16B, PPP1R18, PPP1R1B, PPP2R3A, PPP2R5A, PPP2R5C, PPP3CC, PPT2, PRDM1, PRDM8, PRDX3, PRELID2, PRICKLE1, PRKAA1, PRKAB1, PRKACB, PRKAG1, PRKAG3, PRKAR2B, PRKCB, PRKCI, PRKCSH, PRMT1, PRND, PRNP, PRPF38B, PRPF39, PRPSAP2, PRR15L, PRR3, PRSS12, PRSS35, PRUNE1, PRUNE2, PSAT1, PSMA5, PSMB5, PSMC3IP, PSMC6, PSMD10, PSMD12, PSMD5, PSMD9, PSME4, PSRC1, PSTPIP2, PTGDR, PTK2, PTN, PTP4A2, PTPN11, PTPN5, PTPRF, PTPRG, PTPRK, PTTG1IP, PUM1, PUS7, PXMP4, PYGB, PYGO2, QDPR, QPCT, QRSL1, RAB10, RAB15, RAB19, RAB1B, RAB22A, RAB29, RAB2A, RAB3C, RAB3GAP1, RAB5A, RAB6A, RAB7B, RAB8B, RABGAP1L, RABGEF1, RAC2, RACGAP1, RAD1, RAD17, RAD51AP1, RAD51B, RAD52, RAD9B, RALGAPB, RANGAP1, RAP2A, RAP2B, RAP2C, RAPGEF2, RASEF, RASGRP3, RASL10A, RASSF2, RASSF5, RB1CC1, RBL1, RBL2, RBM17, RBM43, RBM7, RBMX, RBPMS2, RC3H2, RCAN1, RCAN3, RCC2, RCN2, RCSD1, RDX, RECQL5, REDIC1, REEP5, RER1, RERG, RETN, RETSAT, RFC2, RFC5, RFK, RFT1, RFX4, RFX7, RFXAP, RGN, RGP1, RGS2, RGS20, RGS5, RHBDF1, RHOBTB1, RHOH, RHOJ, RHOU, RIC3, RIC8A, RICTOR, RIMKLB, RIOK3, RIOX1, RIPK4, RIT1, RMI2, RMND1, RMND5A, RNASE4, RND1, RND3, RNF11, RNF111, RNF125, RNF128, RNF14, RNF144B, RNF168, RNF207, RNF31, RNF44, RNPC3, RNPS1, ROBO1, RP2, RPA1, RPAP3, RPGRIP1L, RPP14, RPP25L, RPRD1A, RPRD1B, RPRM, RPS26, RPS6KA4, RPS6KA5, RPS6KC1, RRAGB, RRAGC, RRAS2, RRN3, RRP15, RSAD2, RSL24D1, RSPO3, RSRC2, RUMY1, RUNDC3B, RUNX1T1, RWDD3, S100A14, S100PBP, S1PR1, S1PR2, S1PR3, S1PR5, SACK1D, SACM1L, SAMD13, SAMSN1, SCAMP1, SCARA5, SCARB1, SCARB2, SCEL, SCFD1, SCHIP1, SCLY, SCN2A, SCN4B, SCN9A, SCO1, SCP2, SCRN1, SCRN3, SDCBP, SDHAF3, SEC11A, SEC23A, SEC24A, SEC24D, SEC63, SECTM1, SELENON, SELENOT, SEMA4F, SEMA4G, SEMA6D, SENP6, SENP7, SEPTIN12, SEPTIN7, SERBP1, SERINC3, SERPINA5, SERPINB2, SERPINB4, SERPINE2, SETD6, SETMAR, SF3B1, SFPQ, SFRP1, SFRP2, SFRP4, SFT2D1, SFT2D2, SFTPA1, SFXN2, SGCB, SGCE, SGK3, SGO1, SGPP1, SGSH, SGSM1, SH3BGRL, SH3BP4, SH3GL2, SH3RF2, SHC1, SHE, SHISA2, SHTN1, SIAE, SIAH1, SIDT2, SIKE1, SINHCAF, SIRPA, SIRT1, SKAP2, SKIC8, SKP1, SLAIN1, SLAMF1, SLC10A1, SLC10A4, SLC11A2, SLC14A1, SLC16A1, SLC16A13, SLC16A2, SLC17A6, SLC1A4, SLC22A5, SLC25A12, SLC25A13, SLC25A15, SLC25A24, SLC25A26, SLC25A32, SLC25A34, SLC25A38, SLC25A44, SLC25A51, SLC26A3, SLC27A2, SLC28A1, SLC28A3, SLC2A3, SLC30A4, SLC31A1, SLC31A2, SLC34A2, SLC35B1, SLC37A2, SLC37A3, SLC38A12, SLC38A2, SLC38A7, SLC39A14, SLC39A8, SLC3A1, SLC44A2, SLC46A1, SLC46A2, SLC49A4, SLC52A1, SLC5A8, SLC66A3, SLC68A1, SLC6A1, SLC6A12, SLC6A14, SLC6A15, SLC71A1, SLC71A2, SLC7A14, SLC7A6OS, SLC9A2, SLC9A6, SLCO1A2, SLCO1B3, SLCO2B1, SLMAP, SLTM, SMAD5, SMG7, SMO, SMOX, SMYD1, SMYD2, SNAI2, SNAP23, SNAP25, SNAPIN, SNCA, SNF8, SNRNP200, SNU13, SNW1, SNX10, SNX11, SNX12, SNX16, SNX17, SNX18, SNX24, SNX3, SNX4, SOCS5, SOD1, SON, SORBS2, SORL1, SOX6, SP1, SP140L, SP2, SPA17, SPAG9, SPARC, SPARCL1, SPATA18, SPATA2, SPATA22, SPATS2, SPATS2L, SPIN1, SPINK2, SPN, SPOCK1, SPOP, SPP1, SPPL3, SPRED1, SPRY4, SPSB4, SPTBN1, SPTSSA, SRA1, SRD5A1, SREBF1, SRGN, SRPK1, SRPX, SRSF1, SRSF10, SRSF2, SRSF3, SRXN1, SS18, SS18L1, SSR1, SSR2, ST13, ST18, ST3GAL6, ST6GAL1, ST6GALNAC5, ST7L, STAG2, STAP1, STAR, STARD3NL, STAT2, STAT3, STING1, STK26, STK3, STK35, STK38L, STMN2, STMP1, STON1, STRA8, STX12, STX7, STXBP3, SUB1, SUCLG2, SUGP1, SULF2, SULT1E1, SULT2A1, SUMO1, SUMO2, SUMO3, SUSD4, SV2B, SVIL, SVOP, SYAP1, SYF2, SYK, SYNC, SYNE1, SYNGR2, SYNPR, SYPL1, SYT11, SYT13, SYT4, TACC2, TACR3, TAF11, TAF13, TAF4, TAF9, TAF9B, TAGLN3, TARS3, TATDN3, TBC1D1, TBC1D14, TBC1D19, TBC1D20, TBC1D22B, TBC1D8, TBCEL, TBL1XR1, TBX19, TBX21, TCF12, TCF3, TCF7, TCHP, TCP11L2, TDG, TDO2, TEC, TECTB, TENT4A, TENT5D, TERF1, TES, TEX261, TFAP2C, TFAP4, TFCP2, TFG, TFPI2, TGFBI, TGOLN2, THAP10, THAP2, THAP6, THBD, THEM6, THG1L, THOC1, THPO, TICAM2, TIMM23, TINAG, TIPE1, TIPIN, TJP2, TK1, TKTL1, TLE3, TM7SF3, TM9SF3, TM9SF4, TMBIM6, TMCO1, TMED10, TMEFF2, TMEM101, TMEM106C, TMEM107, TMEM117, TMEM119, TMEM120B, TMEM128, TMEM139, TMEM14C, TMEM150A, TMEM167B, TMEM168, TMEM170A, TMEM182, TMEM215, TMEM218, TMEM222, TMEM237, TMEM250, TMEM260, TMEM38A, TMEM41B, TMEM43, TMEM45B, TMEM50B, TMEM65, TMEM68, TMEM81, TMEM98, TMEM9B, TMOD1, TMOD2, TMPRSS15, TMPRSS4, TMT1A, TMTC1, TMTC4, TMUB2, TMX1, TMX3, TNFAIP8, TNFRSF11B, TNFRSF9, TNFSF18, TNFSF8, TNN, TNS3, TOB2, TOE1, TOMM20, TOPORS, TOR1AIP2, TP53, TP63, TPD52, TPD52L2, TPM4, TPP2, TPT1, TRA2A, TRA2B, TRAP1, TRAPPC2L, TRAT1, TRIB1, TRIB2, TRIM2, TRIM21, TRIM32, TRIM52, TRIQK, TRIT1, TRMT10A, TRPC4, TRPS1, TRPV4, TSC22D2, TSGA10, TSKU, TSLIG3A, TSNAX, TSPAN1, TSPAN12, TSPAN13, TSPAN14, TSPYL4, TSTD1, TTC13, TTC14, TTC22, TTC33, TTLL11, TTPAL, TUBB, TUBGCP3, TUFT1, TVP23B, TWSG1, TXN2, TXNIP, TYMS, TYRP1, UAP1, UBA6, UBE2A, UBE2D1, UBE2G1, UBE2L3, UBE2L6, UBE2N, UBE2V2, UBE2W, UBE3A, UBE3C, UBL3, UBQLN1, UBR3, UBR5, UBR7, UBXN4, UBXN7, UGT3A1, UGT8, ULK2, UNG, UPK3B, UPP2, URI1, USF2, USO1, USP12, USP19, USP38, USP46, USP53, USP6NL, UTP14A, UTP6, VAMP1, VAMP3, VAMP8, VAT1, VAT1L, VBP1, VCL, VEZF1, VIPR1, VMA21, VMA22, VPS36, VPS37A, VPS4B, VPS54, VSTM2A, VSTM4, VSX1, VTA1, WAC, WAPL, WARS1, WDFY1, WDR59, WIF1, WIPF1, WNK1, WNK2, WNT2, WRN, WSB1, WTAP, WTIP, WWP1, WWP2, XKR8, XPNPEP3, XPO1, XXYLT1, YAF2, YES1, YIPF6, YIPF7, YRDC, YTHDF3, YWHAG, ZACN, ZAP70, ZBP1, ZBTB21, ZBTB5, ZBTB6, ZCCHC9, ZDHHC13, ZDHHC17, ZDHHC2, ZDHHC6, ZFAND4, ZFX, ZFYVE16, ZMAT4, ZMYM5, ZMYND11, ZMYND8, ZNF133, ZNF135, ZNF148, ZNF177, ZNF181, ZNF184, ZNF19, ZNF268, ZNF3, ZNF341, ZNF383, ZNF385A, ZNF420, ZNF500, ZNF502, ZNF526, ZNF527, ZNF644, ZNF655, ZNF7, ZNF706, ZNF75A, ZNF891, ZPBP2, ZSWIM7, ZSWIM8

Column: pone.0249406.s001.xlsx-2285o-Unnamed_1
Genes (381): ABCF2, ABCG1, ABHD6, ACTB, ACTL6B, ACTN1, ADAT1, ADAT2, ALKBH2, ALKBH6, ANKH, ANKRD27, APBA2, APH1A, APLNR, APP, ARSB, ASH1L, ASMTL, ATG14, ATP1B4, ATP6V0A2, ATP6V0E1, ATP6V0E2, ATXN7L3, BAG4, BAZ2A, BOK, BOLA1, BTBD6, C1QTNF1, C1R, C6orf89, CABP4, CACNB3, CALR, CAMSAP1, CAPN13, CAPN5, CARD11, CARD9, CASP3, CBLN4, CCDC127, CCDC149, CCDC166, CCDC88C, CCDC92, CD93, CDC42, CDC42BPG, CDC42SE1, CDCA7, CDCA7L, CDKN2AIP, CDKN2B, CERS3, CFAP97D1, CHMP6, CHRM4, CHST4, CIMIP2B, CLDN2, CLDN4, CMC4, CNOT9, COA8, COPS7B, COX19, COXFA4L2, CPN2, CSDC2, CSNK1D, CSNK2A2, CTCF, CTCFL, CTTN, CXCL12, CXCL13, CYB5R3, CYP51A1, DCP1A, DGKB, DGKD, DHCR7, DIP2B, DNAJC27, DPH3, DPYSL3, DTNA, E2F6, ECE1, ELAVL1, EMILIN2, ENKUR, ENTREP1, EPC2, ERBB3, EXOC6, FAM110A, FAM89A, FBF1, FBLN2, FBXL22, FBXW2, FEZF2, FGD1, FIZ1, FKBP1A, FKRP, FNBP1L, FUS, FUZ, GALM, GALNT16, GATA4, GGA1, GIPC1, GLG1, GLRX, GMFB, GNAO1, GNG7, GOLPH3, GOT2, GPD1, GRB10, GRPEL1, H2AX, HADH, HAUS8, HEYL, HGS, HNRNPU, HPS4, IER2, IGFBPL1, IKBKG, IL11RA, IMP4, IQCK, ITGA5, ITGA6, ITGBL1, JAM3, JOSD1, KANK2, KCNC1, KCNE4, KCNJ10, KCNN2, KCTD13, KCTD15, KCTD20, KHK, KIAA1143, KIF24, KRT31, KRT81, LAD1, LARGE2, LAT, LBX1, LENG8, LHX3, LPAR2, LPIN3, LRRFIP1, LTBP3, LYPD1, LZTS3, MAFG, MAGI3, MAGOHB, MAN2A2, MCHR1, MCOLN2, MED15, MEGF10, MIA3, MIGA2, MMP25, MOCS2, MON1B, MORC3, MRPS7, MRTFB, MTMR3, MYBPC1, MYLIP, MYO18A, MYOZ1, NAA60, NACC1, NAPG, NARS1, NCAM1, NCF2, NDE1, NEDD9, NFE2L1, NFKB1, NGFR, NKIRAS1, NMNAT2, NOB1, NOL10, NRIP3, NUDT7, NUP188, NXN, OSBP2, OVOL1, PAQR3, PARD6G, PARP11, PARP8, PATL1, PAXIP1, PCDHGC3, PDCD1, PDGFB, PDXDC1, PEX11G, PEX14, PEX5, PEX7, PHF12, PHF13, PI15, PIGN, PIK3IP1, PIK3R2, PLA2G4D, PLEKHB2, PLEKHM1, PLIN1, PLSCR3, POFUT3, POLD3, POLD4, POLR1D, POLR3A, POMGNT2, PPARA, PRELID2, PRKCG, PRKCSH, PRKN, PTH1R, PTTG1IP, PWP2, PXDC1, QPCTL, RAB11B, RAB35, RAB36, RAB6A, RABEP1, RAD51AP1, RALB, RAP2B, RBFA, RER1, REXO4, RGS14, RNF144B, RNF19A, RNF214, RPA1, RPA2, RPP25L, RPRD1A, RPRD1B, RPRM, RPS19BP1, RRM2, S100A16, SCN2A, SCO1, SDHA, SDHC, SDR39U1, SEH1L, SEMA4D, SEMA4F, SERTAD3, SETMAR, SFRP1, SFSWAP, SGCA, SHPRH, SIK2, SIRT3, SLC12A5, SLC25A20, SLC25A26, SLC25A30, SLC2A2, SLC35A2, SLC35E3, SLC37A3, SLC38A2, SLC49A4, SLC7A8, SLU7, SMAD5, SMAP2, SMG1, SMPD3, SNAPC5, SNRNP40, SNRPA1, SPATA2, SPATA6L, SPI1, SPN, SPSB4, SS18L1, SSR1, ST3GAL5, STARD7, STAT3, STX1A, SULT4A1, SUPT7L, SUSD2, TAF8, TAPBPL, TARBP1, TBX21, TCF7, TCHP, TENT4A, TFAP2C, TFDP1, TIMM8B, TIPE1, TLK2, TMC6, TMEM101, TMEM115, TMEM161A, TMEM186, TMEM208, TMEM25, TMEM37, TMEM43, TNFAIP1, TOB2, TPM2, TRIB2, TRIM46, TRMT10A, TSPYL2, TTLL11, TUBGCP6, UBE2Q2, UNC93B1, UPB1, URB1, USP12, USP27X, VAC14, VLDLR, VPS26C, VWA8, WDR25, WDR91, WSB2, ZC3HC1, ZDHHC14, ZDHHC20, ZFX, ZFYVE27, ZMYM6, ZNF383, ZNF511, ZNF691, ZNF706, ZNF821
